Paper: PMC5762372
Source: Rummagene, which extracts columns of genes from supplementary tables. Genes are given as human symbols even where the study used another organism, and not in the table's order.

Column: oncotarget-08-111966-s002.docx-0-GENE
Caption: vertical axis. Colors indicate dynamics of the variants. Variants are also listed within the **Supplementary Table 2**
Genes (31): RUNX1, TET2, SF3B1, CBL, CUX1, SRSF2, KDM6A, PTPN11, ZRSR2, NPM1, TP53, ASXL1, CBLC, BCOR, STAG2, EZH2, SMC1A, IDH2, ETV6, RAD21, BCORL1, SMC3, DNMT3A, GATA2, ATRX, HRAS, PTEN, PHF6, CDKN2A, JAK2, CEBPA

Column: oncotarget-08-111966-s003.xlsx-ST5-Unnamed_8
Caption: MDS samples. Indeed, thirteen of these 116 variants recurred also in our MDS cohort. **Supplementary Table 3**
Genes (15): CDKN2A, PTEN, ETV6, DNMT3A, BCOR, ATRX, SF3B1, RUNX1, PHF6, EZH2, CSF3R, BCORL1, ASXL1, CUX1, CBL

Column: oncotarget-08-111966-s003.xlsx-ST5-Unnamed_11
Caption: MDS samples. Indeed, thirteen of these 116 variants recurred also in our MDS cohort. **Supplementary Table 3**
Genes (18): CEBPA, ATRX, EZH2, RAD21, CSF3R, RUNX1, HRAS, KDM6A, TET2, TP53, GATA2, CDKN2A, IDH2, BCORL1, SF3B1, CBL, CUX1, CBLC
